Paper: PMC2430971
Gene lists read by software from the paper's tables and supplementary files (Rummagene). Names were converted to human gene symbols, whatever the organism studied; row order is not kept.

Column: 1476-4598-7-49-S3.xls-Sheet1-Genes_common_to_SAGE_oligo_microarrays_and_our_ER-alpha_GATA3_meta-analyses_comparison_list
Caption: PCR based approach [16]. Attesting to the stringency of the meta-analysis approach used here **3**  Additional file 3External data comparison. Comparison of data to that of Abba et al, 2005. ERα pathway genes common to oligo microarrays, SAGE and our meta-analysis overlap  Click here for file
Genes (25): UGCG, ANXA9, CCND1, FOXA1, RNASE4, PLAT, CELSR2, LRIG1, TFF1, QDPR, NAT1, FBP1, ALCAM, AGR2, SCUBE2, MYB, TPBG, GATA3, AR, ABCA3, XBP1, MUC1, KRT18, ESR1, RAB31

Column: 1476-4598-7-49.nxml--Overlap_of_ERα_and_GATA3_4_or_more_studies
Caption: bound by ERα in MCF-7 cells [18] or on chromosomes 21 and 22 [19], 2**3**  Comparison of GATA3 and ERα meta-analyses with previously reported binding sites (by ChIP-chip analysis)ABCA3ANXA9BTRCC2CYP51A1ESR1FLJ13710FOXA1GREB1KCNAB2LOC51760MBMGC11242MSPSEMA3BSLC27A2SLC7A2STARD10STK39TFF1TFF3NRIP1RUNX1
Genes (104): BCAS1, XBP1, SIAH2, GSTM3, FBP1, ANGPTL1, ACOT4, PIERCE1, BCAM, SCUBE2, SERPINA6, AGTR1, ADIRF, ENPP1, IL6ST, ASAH1, FAAH, MAGED2, ACOX2, SULT2B1, NRIP1, INPP4B, LRIG1, MRPS30, KRT18, CCND1, PTPRT, RERG, CELSR2, PDCD4, GREB1, CYFIP2, SELENBP1, ERBB3, SLC39A6, SERPINA3, IRS1, TFAP2B, DNALI1, ALCAM, COX6C, EML2, CACNA1D, IGF1R, GATA3, MED13L, MUC1, NPY1R, SLC67A1, CCNG2, UGCG, DNAJC12, ERBB4, TFF1, GFRA1, CA12, SLC40A1, TPD52, KDM4B, RAB31, CACNA2D2, FOXC1, TPBG, SERPINA5, CFB, KIAA0040, HPN, TLE3, SEMA3C, TFF3, ANOS1, FOXA1, LRBA, GRIA2, ABCA3, ACADSB, RHOH, PRSS23, BCL2, NAT1, AFF3, MLPH, TNFSF10, MAPT, ANXA9, AGR2, CYP2B6, SCNN1A, QDPR, STC2, PTGER3, RNASE4, PCGF2, RABEP1, NHERF1, MSX2, ALDH4A1, WFDC2, ESR1, PLAT, GPR160, FLNB, AR, ITPR1

Column: 1476-4598-7-49.nxml--Unnamed_0
Genes (34): SULT2B1, PTPRT, ERBB4, XBP1, SEMA3B, BCL2, TFF3, CCND1, STC2, KRT18, DNAJC12, RERG, RET, SLC7A2, HPN, IL6ST, SLC39A6, BBC3, CA12, GATA3, NAT1, CGA, MYB, LRBA, FOXA1, TFF1, RABEP1, ACADSB, CYP2B6, GJA1, IGFBP4, ESR1, AR, PGR

Column: 1476-4598-7-49.nxml--ERα_ChIP-chip_GATA3_Oncomine
Genes (24): GTF2H2, SLC7A2, NRIP1, TFF3, TFF1, TOMM40, NAV3, SEMA3B, ESR1, RTN1, ABCA3, PDZK1, STARD10, SLC7A8, MGP, NQO1, ALDH3B2, ANXA9, STK39, SLC27A2, JADE2, EPS8, FOXA1, GREB1

Column: 1476-4598-7-49.nxml--ERα_ChIP-chip_ERα_Oncomine
Genes (19): TFF1, ANXA9, BTRC, CYP51A1, MB, ESR1, GREB1, SEMA3B, SLC7A2, C2, NRIP1, KCNAB2, TFF3, ABCA3, STK39, STARD10, FOXA1, SLC27A2, RUNX1

Column: 1476-4598-7-49-S1.xls-Sheet1-GATA3
Caption: the Oncomine™ integrated cancer profiling database GATA3 and ERα were searched for coexpressing genes [**1**]  Additional file 1GATA3 Oncomine meta-analysis. Meta-analysis results from 21 Oncomine studies shown. Coexpressing genes with GATA3 are shown with a cutoff of 3 studies (14% of the 21 studies)  Click here for file
Genes (45): SELENBP1, DNAJC12, CACNA2D2, PBX1, STC2, LRBA, RET, XBP1, INPP4B, CYP4B1, SCNN1A, NAT1, AFF3, BCL2, HPN, ANXA9, TNFSF10, MAPT, RABEP1, PTPRT, IL6ST, CA12, KIF5C, DNALI1, SLC39A6, AZGP1, ADIRF, GFRA1, ERBB4, SLC7A8, ACADSB, KDM4B, NHERF1, TFF1, ESR1, TFF3, KRT18, MLPH, GREB1, FOXA1, CELSR2, WWP1, SEMA3F, SIAH2, CCND1

Column: 1476-4598-7-49-S1.xls-Sheet1-ITPR1
Genes (44): AGR2, IRS1, CYFIP2, ASAH1, GSTM3, ENPP1, CRIP1, COX6C, AR, SPDEF, PIERCE1, ASTN2, ABLIM3, AGTR1, SLC19A2, SERPINA6, PTGER3, SCUBE2, DACH1, PLAT, MED13L, QDPR, IGF1R, SERPINA3, C1orf21, ACOX2, GRIA2, NPY1R, KRT19, NME3, FAAH, HMGCS2, LRIG1, RAB26, TLE3, SLC67A1, UGCG, FBP1, PDZK1, TFAP2B, NME5, MAGED2, MUC1, CACNA1D

Column: 1476-4598-7-49-S1.xls-Sheet1-PRSS23
Genes (44): FOXC1, DLG5, RNASE4, TCEAL1, PDCD4, FGFR3, TPD52, GOLGA7, RHOH, SEMA3C, TOB1, STK32B, TPBG, ALDH4A1, DUSP4, TRPS1, RSPH1, SLPI, DHRS2, ATP7B, SERPINA5, ST6GALNAC2, FMO5, WFDC2, CLGN, UGDH, NEBL, TBC1D9, THSD4, EMP2, RPS29, CFB, CCNG2, PCGF2, RERG, REPS2, MSX2, SIDT1, KIAA0040, ALCAM, SULT2B1, RTN1, SLC40A1, EDN1

Column: 1476-4598-7-49-S1.xls-Sheet1-RBBP8
Genes (41): HACD3, JADE2, LRP2, CYP2B6, CNTNAP1, ACOT4, P2RY2, STBD1, ELOVL2, FLNB, GPR160, ZMYND8, LAMA3, BBOF1, NQO1, FAM234B, BCAM, CLSTN2, RAB31, HID1, NFATC4, ANOS1, C4A, GALNT10, REEP1, FAH, MAST4, GPC1, IRX5, CERS4, GATA2, EPB41L4B, MRPS30, CCDC170, CYB5A, NT5E, REEP5, ERBB3, EML2, NRIP1, GJB1

Column: 1476-4598-7-49-S1.xls-Sheet1-BZW1
Genes (44): ZNF91, TFPI2, SYTL2, ELP2, SMPDL3A, SLC43A1, SNED1, SLC27A2, ZMYND10, SYT17, STK39, BCAS1, SRSF5, SLC44A4, SLC4A8, TGFBR3, TBC1D8, STARD10, SH3BGRL, SPINT2, TRIM29, ADCY1, UNG, VIPR1, SRGAP3, TSPAN1, SMARCD3, TPM1, AQP3, SLC7A2, SMAD3, SNX1, SLC16A6, TCEA2, TOMM40, TMC5, CDC50B, VAV3, ABCA3, ZNF516, TSPAN13, SLC1A2, ANGPTL1, SLC26A2

Column: 1476-4598-7-49-S1.xls-Sheet1-SERPINI1
Genes (44): RARA, SDC2, MYB, REEP1, SEC14L2, MAP2K4, MFAP3L, TESMIN, NOVA1, RAI2, PTPRR, PEX2, MCCC2, RHOB, ME1, PDZRN3, PRLR, PSEN2, RBKS, DENND4A, OSBPL6, PTN, PGR, NFIA, PON3, SCGB2A2, INPP5J, RBM6, RAB11FIP3, RAB11A, NTRK2, RALGPS1, PARD6B, RGS5, MGP, NAV3, PLEKHG3, RAB25, KAT6B, PSD3, QSOX1, SEMA3B, MST1, RIC3

Column: 1476-4598-7-49-S1.xls-Sheet1-MAOB
Genes (39): IGFBP4, MYOF, ICA1, HDAC11, GJA1, GLRX, IFT140, ELAPOR1, FCGBP, GLI3, EPS8, HFE, KCNK15, GDF15, B9D1, EPOR, GREB1L, EVL, GSTM2, GTF2H2, GPRC5A, EFNA1, H2BC21, H1-2, HHAT, FLT1, GSTM5, KDELR2, ELOVL5, GSTM4, GATM, INSM1, GALNT7, H2AC6, MAOA, EPN3, EPS8L1, GALNT6, LAMP1

Column: 1476-4598-7-49-S1.xls-Sheet1-EEF1A2
Genes (41): CDH1, COL17A1, B3GNT6, CXXC5, DUSP5, DST, C7, ADGRB2, BMP4, CD80, CHAD, DHCR24, BMERB1, CD59, CROT, CYP21A2, BMPR1B, DYNLRB2, SCCPDH, BHLHE40, CYBRD1, CSTA, CST6, ECM1, TPRN, CFHR1, CHRD, DPP6, BSPRY, CISH, CYP2A6, CAP2, BMI1, CYP4Z1, C5, CTNND2, CA11, CGA, CRIP2, BMP7, BNIP3L

Column: 1476-4598-7-49-S1.xls-Sheet1-AUTS2
Genes (8): ARHGEF16, ALDH3B2, AMFR, ARHGAP8, ADRA2A, AFF3, AKR7A2, ARNT2
